Paper: PMC5046221 (part 2 of 2)
Gene lists read by software from the paper's tables and supplementary files (Rummagene). Names were converted to human gene symbols, whatever the organism studied; row order is not kept.

Column: 13059_2016_1058_MOESM6_ESM.txt--LandmarkGene_pert_desc
Genes (930): NPC1, ARHGEF2, POLE2, GLOD4, ARID5B, CHIC2, RAP1GAP, PLA2G4A, PAX8, PHKB, TIMM22, ETS1, PKIG, ATG3, MTFR1, COL4A1, EED, OXCT1, ADRB2, CIAPIN1, SMARCA4, ELOVL6, CAT, PMM2, NUP88, ARFIP2, ACBD3, TSC22D3, MVP, HERC6, RASA1, NENF, WASHC5, HEATR1, UBE2L6, MLEC, NCAPD2, PDLIM1, CPSF4, GADD45B, DNM1, EDEM1, SH3BP5, APBB2, RNH1, INPP4B, CPNE3, IKBKE, ATF1, STXBP1, DPH2, DDX42, ATP11B, PPIE, TMEM50A, KTN1, VPS28, FBXL12, NGRN, TXNDC9, PSMD9, TBXA2R, ABCB6, HMOX1, IGHMBP2, EVL, MBOAT7, PAFAH1B3, SNX11, TLK2, TXLNA, MRPS2, RAB11FIP2, HSD17B10, TFDP1, RTN2, CDK1, SOX2, SUV39H1, EZH2, AKAP8L, BACE2, RRAGA, PCBD1, IPO13, PSMB8, GFOD1, CEMIP2, SLC25A46, GABPB1, TRAPPC6A, MAMLD1, MTA1, PTPN1, IGF2BP2, MAPKAPK5, PRKCD, PPP2R3C, MKNK1, ALAS1, LRPAP1, NUDT9, VAT1, CD40, CSRP1, HOMER2, GNB5, CCND3, ARHGAP1, RPA2, NUP62, DUSP6, KIT, ATP6V0B, CTNNAL1, KLHL21, PAK1, CDK7, VPS72, KLHDC2, RPL39L, BLTP2, RALB, CDC42, BHLHE40, BZW2, BLCAP, MAP2K5, CLSTN1, IGF1R, MCM3, CEBPD, PARP1, MYBL2, FKBP14, GLRX, SLC5A6, RRP12, ZDHHC6, ICMT, STAMBP, CYTH1, TBC1D31, UBE2J1, PEX11A, PTK2, SKIC2, MINDY1, GRN, TATDN2, GRB7, LGALS8, PCNA, ERBB2, KDM5B, PIK3C2B, UFM1, PFKL, BAX, TEX10, HIF1A, CAB39, CDK4, NT5DC2, AURKB, NVL, FAIM, FZD1, STAP2, CLTC, PIP4K2B, STX4, NUSAP1, HMG20B, MNAT1, CALU, PPARD, CNDP2, POP4, RALA, HTATSF1, SOX4, PCMT1, GDPD5, DCUN1D4, MTERF3, LGMN, COG7, HTRA1, PLOD3, STAT3, LIPA, UGDH, LOXL1, ICAM1, COPB2, SESN1, TCFL5, APPBP2, CGRRF1, PRKCQ, CASP7, MMP2, CSNK1E, HMGA2, SACM1L, PRKX, NR1H2, CLPX, TBP, EBP, CANT1, REEP5, ELAVL1, RNPS1, CREB1, PCM1, PSME1, TPM1, SLC37A4, PSRC1, ENOPH1, FAM20B, SCAND1, SUPV3L1, TLR4, ENOSF1, CARMIL1, UBE3C, SPP1, NFKBIA, CRK, PRKCH, UBE2A, NSDHL, PACSIN3, RRP1B, ICAM3, NIPSNAP1, SLC35A1, CXCR4, FRS2, ITGB5, NFKBIB, ERO1A, SQSTM1, MBTPS1, BNIP3L, USP6NL, KDM5A, C2CD2, FYN, MAP4K4, TRIB1, TRIB3, NUCB2, CFLAR, STUB1, GNA11, ABCF1, ST3GAL5, CDK6, FOXO4, OXA1L, HMGCR, HSPA8, FGFR2, LYRM1, TBX2, NPRL2, TRAP1, KIAA0753, PLK1, EIF4G1, SHB, RRP8, TPD52L2, ABCC5, SORBS3, DYNLT3, DLD, DUSP22, TOR1A, DFFA, GFUS, AARS1, TJP1, MYC, LRP10, SNX13, UBQLN2, CCNB1, NUDCD3, ASCC3, CAPN1, ALDH7A1, CISD1, TXNL4B, PGRMC1, CCNH, LYPLA1, EPB41L2, PAF1, SKIC8, WASHC4, ID2, RPP38, WFS1, KIF20A, PAICS, KEAP1, SNCA, PECR, CTSD, NFE2L2, PSMB10, WASF3, LAP3, TSKU, CSNK2A2, SCP2, TENT4A, NMT1, TRAPPC3, GFPT1, PTPN12, ZNF318, FZD7, TSPAN3, MTF2, SGCB, FAT1, KIF14, RUVBL1, PRCP, NPDC1, RPS6KA1, SPTLC2, TMEM97, PPP1R13B, IL1B, SPAG7, EIF4EBP1, INTS3, HEBP1, SDHB, CETN3, FBXO11, CD320, PTK2B, ZW10, NFKB2, PRR7, PHKA1, C5, GALE, TMED10, COPS7A, KCTD5, YME1L1, NUP133, H2BC12, ALDOA, GAPDH, PSMG1, COG2, SOCS2, ATP1B1, EXT1, RHOA, CNOT4, PCCB, VAPB, GNAI1, WIPF2, DUSP14, PSMF1, PIN1, ATF6, MAPK9, MBNL1, LPAR2, STMN1, ARHGEF12, CRYZ, ACD, ETFB, LAMA3, DHDDS, CORO1A, RRS1, INSIG1, UTP14A, NFATC3, LSM6, PTPN6, HMGCS1, GPC1, TXNRD1, PRKACA, PRR15L, CCNF, KIF5C, BUB1B, RALGDS, SCCPDH, KIFBP, SENP6, CCNB2, TFAP2A, ARID4B, CIAO3, LSR, TRIM2, CRKL, RBKS, ABHD4, TRAK2, GNAI2, CLIC4, PGM1, PPP2R5A, BAG3, ST7, EGR1, LRRC41, KDELR2, CXCL2, RELB, CREG1, CDK2, BAD, TIMP2, PHGDH, ST6GALNAC2, GHR, DDB2, FEZ2, DNAJB6, NNT, EGFR, FBXO7, AKT1, RBM34, CIRBP, STXBP2, CBR3, H2BC21, DECR1, PIK3R3, SLC25A13, PLEKHJ1, CCDC86, USP22, C2CD2L, RAB4A, ZNF274, SYK, ADAM10, ANXA7, SQOR, PYGL, GPATCH8, GMNN, RHEB, FKBP4, AKAP8, XBP1, MRPL19, TBPL1, COASY, BNIP3, DHX29, SSBP2, MSRA, ZMIZ1, DNTTIP2, HSPA1A, PAK4, PLSCR1, USP7, ISOC1, POLB, NRAS, PCK2, TP53BP1, CYCS, PLP2, PSMD10, TIAM1, ABL1, DHRS7, CCDC85B, BLVRA, CRTAP, PYCR1, MBNL2, CERK, PAK6, PTGS2, MCOLN1, SUZ12, GPER1, DCTD, WDR7, YTHDF1, NISCH, ZNF589, MEF2C, SLC11A2, CAST, WDTC1, MAP7, DIPK1A, BECN1, CDKN1B, RPA1, EGF, LAGE3, MUC1, RFC2, SNX6, PSMD4, ZNF586, GSTZ1, OXSR1, HYOU1, SYPL1, FOXO3, TSPAN6, CDK5R1, GAA, BIRC2, FASTKD5, MPZL1, HSPA4, DCK, HS2ST1, SRC, CASP3, FOXJ3, MAN2B1, PIK3C3, TIPARP, HAT1, PDHX, IER3, FHL2, PLCB3, TNFRSF21, EAPP, CHN1, ADO, LIG1, PAN2, ARPP19, TCERG1, MLLT11, LSM5, CHMP6, SKP1, IGF2R, RNF167, RPA3, FIS1, UBE3B, EML3, CNPY3, MAPKAPK3, FSD1, FUT1, FDFT1, JADE2, CENPE, SLC35F2, SLC35A3, RB1, MALT1, ANO10, MRPS16, HK1, ITFG1, ERBB3, NFKBIE, RNMT, TES, SYNE2, HDAC2, PMAIP1, MAPK1IP1L, MTHFD2, NUP93, RFNG, STAT5B, G3BP1, DUSP3, BCL7B, PLA2G15, STAT1, XPO7, TCEA2, SFN, SMAD3, ITGAE, SMC4, GET1, ABCF3, CSNK1A1, ZNF395, HOOK2, GATA2, PIH1D1, TOMM70, LPGAT1, NOSIP, CDKN1A, TARBP1, SATB1, DNAJB1, DUSP4, ACAA1, HDAC6, XPNPEP1, CLTB, GNAS, PRPF4, JMJD6, ATF5, PTPRF, AKR7A2, CASC3, GADD45A, CTTN, CCDC92, TCTN1, RSU1, GRWD1, RBM6, SMARCD2, SPR, TCEAL4, KCNK1, S100A13, ZMYM2, DNMT3A, GTF2E2, IQGAP1, POLR2I, KHDC4, PIK3CA, ACAT2, IGFBP3, FBXO21, IKBKB, CBR1, RAD51C, GTPBP8, DRAP1, EXOSC4, DAG1, AGL, HES1, TRAM2, STIMATE, SLC27A3, PNP, SERPINE1, RFC5, BTK, ME2, AURKA, RFX5, SHC1, ITGB1BP1, PXMP2, IARS2, TSEN2, CDC25A, PTPRK, CDCA4, DMTF1, RPS6, DNM1L, MAPKAPK2, TESK1, NFIL3, RBM15B, FAS, NUP85, UBE2C, PROS1, INPP1, PAFAH1B1, APOE, PHKG2, PUF60, FAH, DAXX, SCYL3, SYNGR3, VAV3, P4HA2, MYCBP2, SMC1A, GTF2A2, TIMM17B, USP14, CCNE2, AXIN1, KDM3A, DDIT4, ZBTB35, MYLK, YKT6, RAE1, CSK, TUBB6, HOXA5, ACOT9, DFFB, RPN1, DUSP11, RAD9A, BID, CCL2, FGFR4, SCRN1, EPHA3, SMARCC1, DNAJC15, BAMBI, DNAJB2, MICALL1, IKZF1, JUN, BDH1, ILK, EPN2, CCND1, RAI14, RAB21, TCTA, TMEM109, CALM3, ZNF451, PPIC, FCHO1, STK10, HERPUD1, CTSL, NOS3, PNKP, CCNA2, NRIP1, HLA-DMA, MEST, UBR7, CHEK1, DENND2D, CYB561, MAT2A, EIF5, SPDEF, MYO10, PARP2, TERF2IP, CDH3, PPOX, ZFP36, CRELD2, PIK3R4, PSIP1, APP, SLC25A4, CEP57, TIMM9, POLR1C, MAST2, ELP1, SPTAN1, MAP3K4, METRN, TOP2A, STX1A, BMP4, MMP1, GARRE1, COG4, CASK, ADI1, KIF2C, CDC25B, FOSL1, SLC75A1, FOS, NOL3, MCUR1, HSD17B11, ECD, BIRC5, PRSS23, SPEN, NR3C1, PWP1, ATMIN, ABHD6, MAPK13, DERA, CD58, THAP11, ARL4C, PIGB, GNA15, BPHL, H2AZ2, SLC25A14, P4HTM, SNX7, ARNT2, EBNA1BP2, DNAJA3, TP53BP2, HACD3, DSG2, C2CD5, MELK, KLHL9, MSH6, EPRS1, SLC35B1, PRKAG2, TOMM34, DNMT1, SCARB1, TNIP1, ATP6V1D, ACLY, EDN1, RAB31, TMCO1, CDK19, SPRED2, DMAC2L, PPARG, TGFB3, CASP2, HADH, POLR2K, LBR, SMC3, RGS2, TOPBP1, MPC2, ELAC2, CDC45, GRB10, ANKRD10, CHERP, IDE, CHAC1, IFRD2, ECH1, GOLT1B, SMNDC1, DYRK3, MACF1, TBC1D9B, S100A4, ALDOC, PDS5A, CCNA1, NET1, CDC20, SPAG4, TRIM13, ETV1, BCL2, NOTCH1, FPGS, CEBPZ, NOLC1, SIRT3, HPRT1, PSMD2, ATP2C1, PDIA5, GNPDA1, CDKN2A, RAB27A, NR2F6, CD44, ADH5, TGFBR2, USP1, EFCAB14, ADGRG1, PLS1, RPIA, AMDHD2, MYL9, HLA-DRA, SLC1A4, BRCA1, SLC2A6, NCOA3, CBLB, STK25, TLE1, IL13RA1, CASP10, PRUNE1, TM9SF3, DDR1, RXYLT1, NIT1, POLD4, PXN, ASAH1, VGLL4, TP53, GATA3, IL4R, TM9SF2, DDX10, TLCD3A, BLMH, TSPAN4, EPHB2, ADAT1, TIMELESS

Column: 13059_2016_1058_MOESM7_ESM.xls-TCGA_GBM-Gene
Genes (523): FCN3, PSMB10, ZNF197, TSSC4, C1RL, ACSL3, CACNA1D, MED26, RBP1, NLRP1, BLOC1S1, TIAM2, QKI, JRKL, GARRE1, RBM17, LOXL3, PARVB, CD4, ZFAND2B, TFDP2, SCEL, ZNF101, RANBP10, RAB34, NUDT2, RANBP17, IFT80, MYCBPAP, HEATR6, ICMT, HYI, SCNN1D, MAS1, CAPRIN2, ZNF257, IL5RA, MRPL42, LTF, USP6, FOXQ1, CARS1, ANKRD22, NSUN5, APEX2, ZNF502, CEP68, JTB, PAX3, IFRD1, PPM1G, HNRNPA0, RPL28, PRL, MRPL45, EEF1AKMT1, PLG, SPRY1, RDH13, UGT1A6, CTSE, DNAJB9, WAC, RBMX, ZNF574, SULF1, TAF15, CD163L1, MRPL2, NUDT16, ULK2, TEF, PIP5K1A, LZTR1, CDC14B, CXCL9, RAB11FIP5, GK5, SYNGR1, CLNS1A, CARS2, PLXNC1, PHKA2, RAMP3, CTPS1, HCST, GALNT5, SWAP70, C9, NFKB1, UST, MMP10, COL2A1, RIOK2, ABTB3, LRRC4B, PAPSS2, MTHFD2, NOSTRIN, CD47, ZNF596, ZNF273, MAGEB3, PTPN2, AHRR, PRMT1, INSR, COL26A1, CCDC70, NOP53, FKRP, HSPA2, DCXR, PYHIN1, MED30, DCTD, NDUFS8, NEIL2, DUSP23, GPATCH11, GNB1, MRPS18B, MAP3K1, PDLIM3, EPHX2, DNAH10, SMOC2, ISG20, DNAJA1, GPR63, YIPF1, BCAP31, FAS, TESMIN, MRPS15, ADCY6, PYROXD1, UCN, THOC1, REG1A, FGFR4, RUNX1T1, FAM221A, EEF2, LSP1, COMMD3, PPCS, SRPK1, CPAMD8, RNF121, RAB5B, LGALS3, ARL9, ADIRF, GRWD1, EIF4E3, MRGPRX2, ALOXE3, HTRA3, DRC9, RSBN1, LRIG2, YWHAE, CCNT2, DNAJC13, NELL1, SNIP1, KREMEN2, TYSND1, INTS12, ENTPD4, PRM1, IL1RAPL2, SLC47A1, TMEM65, TMEM70, ARHGAP18, ARHGEF1, EYA2, NEK6, TRERF1, E2F3, CST2, NDN, PIH1D1, PRNP, NDUFB8, AP1B1, VPS11, CIAPIN1, ACMSD, PDE6B, ELAVL4, PROZ, INTS8, USP47, TSHR, B3GNT5, MAP3K6, UCN3, PNKP, LGALS8, C20orf96, SLC22A5, PLCD4, SF3B4, TTC12, SLC25A43, FKBP11, OSBPL11, PTOV1, VASN, PHLDB1, C1QTNF1, FAU, ZNF513, MCTP1, PITPNM3, CA11, PHF6, SUV39H2, COL9A1, REG1B, PGRMC1, FUCA2, CDC123, ZNF419, GFM1, C1orf122, SLITRK6, RHEX, NDST2, TEX11, PLCH2, HOMER1, NF1, HEBP1, CCNE1, FGL2, CSNK2B, MAGEA10, IFRD2, FUS, VPS54, NECAP1, TRIP4, MAPK8, EFEMP2, MYO1B, LIPA, SLC40A1, RXRB, TRMU, SETDB1, FGF20, CSTL1, ALAS2, FBXO6, ACE, SF3B3, CBR1, PPP1R2, ARL5B, PDPN, OTUD4, IDI2, EDN2, LIX1, SIX6, MMP1, TMIE, LHCGR, B9D2, FABP1, TSPAN13, SMPD1, FBL, MSN, GOT1L1, ZNF281, SRP14, TES, FAH, MTG1, MED12, ACADS, RGS16, PHLDA3, PDE4D, OR2H2, NETO2, TRIM58, ABCB1, JOSD2, DNMT3A, ZNF140, DNASE1L3, ALDH1A3, SOCS2, TSPYL2, PJVK, APLP2, TP53I3, KCNMB4, TFPT, TMTC2, NCOA5, NPTX2, WWOX, DMP1, EPHB1, SESTD1, ASL, ELP5, RNF150, PGLYRP2, DIABLO, PLXNB3, ACTR1B, NID2, DCSTAMP, VAMP2, RIOX2, AP4B1, SOX12, CYB561, SDHAF3, ZNF75A, CTNNA3, NMNAT3, RBBP4, NDUFC2, CCNQ, SLC25A13, LRRC23, MED23, DRC4, TRIM51, ANKRD35, BMPR2, PHC3, USP37, PRIM1, SLC27A3, HSD11B2, PCBD1, NDUFV3, DCBLD1, EXOC1, ZNF577, HOXD11, PTPMT1, DUS4L, ADGRG6, PSMB4, HEMK1, IAPP, RAB4A, TP53, ADGRF1, NMRAL1, HLA-DQB1, VANGL1, TMEM123, GPATCH2, NDUFS5, IDH3B, MCTP2, IAH1, RSF1, DHX32, PGM3, APOOL, TOR1B, RABGEF1, LARP6, PES1, BTN2A2, CAPG, RPS20, IL22, CARD19, EMP3, SLC25A20, TSPAN2, ARHGAP6, ID4, AP1M1, ADGRL2, RAB11B, EIF2B4, DENND6A, CHD4, DPY19L1, ZNF696, FCER2, POU2F3, PPBP, COG5, FOXRED1, ACTG2, SAE1, FANCB, TMEM165, BCAP29, PDE8B, SPAG8, ABHD18, PHF11, RLF, NXNL2, DDX5, UBE4B, CCDC3, LAMC3, PHF23, ARF3, SLC22A11, RGS5, LMOD1, CCL17, SLC35C1, DYNLT3, TULP4, ZNF710, RNF144A, SPRY4, ABI2, MAPK9, THAP7, RNF39, CFAP184, DPPA5, IPPK, CRK, MED25, TAS2R50, TCERG1, DNPH1, AGRN, HOXD10, CCDC80, GTF2E1, RPRM, PDE3A, C4BPA, ACAA2, SLC19A3, AUH, OR2C1, PVR, UPP1, SF3A3, DUSP6, SRP68, OSMR, ZNF335, ADGRE3, SCARB2, PCDHB15, PLPP5, MDK, DNALI1, NDUFB4, CHRDL2, RPS3, THOC7, MTBP, MT1M, CLP1, ZNF680, USP5, MARVELD3, NFKBIZ, OR1A2, MYOG, CETP, ZDHHC15, SPRED2, FAM135A, KATNA1, TBX5, RGS3, CCDC91, HOOK2, KPNA2, DDX52, ATP6V0A2, ALDH3A1, RPA3, FAF1, CFAP91, RNASEH1, FARS2, PARP12, IRAG2, DRD5, ABLIM1, NUDT5, STUM, HSPB8, KLKB1, JARID2, OCIAD2, PDHB, IZUMO1, MARCHF1, STK39, AHCY, BMF, HSD17B2, KHSRP, AQP5, ABO, CDC73, LANCL2, STAM, PFKFB2, NRDE2, GHDC, WDFY2, THUMPD3, VPS37A

Column: 13059_2016_1058_MOESM7_ESM.xls-TCGA_OV-Gene
Genes (201): UBP1, SRPRB, PDE6G, EPS8L3, ZNF511, CLDND2, MRPL39, GSR, PROCR, TTC8, SPG11, TAPT1, MSH4, ABAT, PTMS, CYB5A, NPHP4, GPD2, UCP3, RNF181, COG3, TXK, ALCAM, PPP1R3D, PRPH, HMBOX1, CTPS2, LRP11, PBLD, ID4, MPP1, TIMP4, TEC, KATNAL1, STARD10, CAMTA1, PTPN1, OSBPL11, NEXN, FBXL18, ALG14, FCGRT, SDCCAG8, ESCO1, GYG1, DUSP19, TFPI, HOXA1, TRPC7, SH3YL1, CHCHD4, CHST12, INPP5E, PTPN3, GALK2, C10orf53, RPS11, WASHC3, DTNBP1, DKC1, JUP, GSTA3, HIBCH, DNMT3B, FZD5, MPC1, MARCHF9, PCGF3, PLA2G4A, MARCHF6, HEXD, FIP1L1, MEIS1, RNF175, PJVK, DNAI2, LRIG1, C19orf12, WDR77, FAM89B, ROGDI, FA2H, ADD2, GPR12, PPP1R2C, OSR2, KIAA1328, ALG3, TMEM255A, JAZF1, STK32A, ESM1, ADH1A, CD19, CCT5, PDGFRA, ME3, PRKAG2, ISOC1, KLHL8, RPS6KL1, MATN2, ADH1B, NIPBL, CCDC28A, NXPE3, PSMD8, TIGD4, APOLD1, EDNRB, PIGT, MFNG, EIF1AX, P2RX2, SMTNL2, TAAR8, CPVL, DAGLB, EAF2, DBT, DMBX1, NUDT14, HSPBAP1, RPS6KA2, CARF, NEDD4L, SASH1, PSMC2, RCL1, NFE2L2, PAAF1, SLC39A10, CHDH, GNA12, C1RL, OSTM1, VGLL4, ZNHIT1, TDRKH, NUP43, PSMC4, ABHD5, ARHGAP4, OVGP1, DAPK1, ARSD, TTLL10, EIF3B, FZD4, SFT2D1, LBP, DOT1L, AMELX, CHRM2, MRPS22, SEMA5A, TOMM7, RAB38, EDRF1, LY96, RAMP3, PCOLCE2, SEC14L5, PPP2R2B, GMPR2, CDH8, RPN2, HDGF, KIAA0513, TRIM15, TTLL11, MAP7D3, GREB1, AVIL, PPARG, POLD3, NAB1, EBI3, NELFA, PCDHA5, GPR135, SNX11, SUMF1, HSPA4L, ABCC8, BCL2L12, TCF15, ATP4B, FAM47C, RPAP2, KCNQ5, STK4, C11orf71, ABI2, TIGD2, C6orf120, CNGB1, TIE1, PGAP4, NUDT1, SIRT3

Column: 13059_2016_1058_MOESM7_ESM.xls-TCGA_LUAD-Gene
Genes (72): GALNT11, MARCHF2, URM1, MANEAL, TCFL5, HPCA, ZNF212, CIMAP1D, SYT13, HS3ST4, B3GLCT, ZNF124, TSEN15, DENND1A, ATP5ME, ST18, TSKS, KLHL36, STX3, HOXD13, IL17RD, SLC26A4, RPAP1, FBXL16, RBM24, GDF15, MARVELD1, LOX, ABAT, DNHD1, PTK2, STX12, MUC2, ZMYM6, TESMIN, LYAR, PLEKHG4B, KLHDC8B, MGARP, HDAC8, MYBPH, ICAM4, CLEC4D, NKTR, BEST3, TLX2, FCGRT, SYAP1, POMGNT2, GRPEL1, RBM33, MLLT6, KLHDC1, GTF3C5, DNAH11, GLCCI1, CADM1, CXCL5, EAF2, IMPG1, DHRS3, PHTF2, RTL8A, AMPD1, ARHGAP39, PSME3IP1, HUS1, FTL, ACOX3, CSPG5, WIZ, LTB4R2

Column: 13059_2016_1058_MOESM7_ESM.xls-TCGA_AML-Gene
Genes (18): PLEKHG6, MAT1A, SOCS1, ZCCHC18, TACR1, ZNF837, NOVA1, MTAP, HGSNAT, LSS, ZNF619, EPN1, HMGB4, SERINC5, EPB41L3, CTDSPL2, NMBR, CRCT1

Column: 13059_2016_1058_MOESM7_ESM.xls-TCGA_HNSC-Gene
Genes (28): GNAL, BRMS1L, NSMCE3, ANKS1A, ROPN1L, ZNF319, LHX2, CGRRF1, ITGB8, PCDHB11, OLFM1, SLC13A5, RANBP9, TJP1, PRKAR1A, AGXT, CDC14B, C1orf21, FASTKD3, CDNF, PFKM, TBPL1, LAPTM4B, BNIPL, CRB3, DUSP9, KLHL13, PGRMC1

Column: 13059_2016_1058_MOESM7_ESM.xls-TCGA_SKCM-Gene
Genes (54): FAAH, MBIP, KLHDC2, ALDH1A1, AIMP1, DORIP1, MYO3A, NOG, CFAP263, ME3, UBQLNL, CPA2, MMP3, ABCA9, COL4A3, PLXNB3, OAS1, NR2E3, NDRG2, NR3C2, POU4F1, KCNJ11, PNKD, RPP40, CBY1, CRADD, TSEN2, WDR77, GTF3C2, CYB5A, NRN1, LSM6, KLHL10, GLP2R, SLC7A3, MTRES1, BORCS5, GABRB2, IGFALS, DNAH1, HNF1B, RNPEP, ZMAT1, UTS2R, LDLRAP1, TMEM94, IGBP1, HMGB2, GPAT4, CIMAP2, GLTP, ZNF438, POLR3D, FBXO27
